Paper: PMC10098296
Source: Rummagene, which extracts columns of genes from supplementary tables. Genes are given as human symbols even where the study used another organism, and not in the table's order.

Column: JCMM-27-1023.nxml--Mutant_genes
Caption: in its function and induce tumours. For example, as can be seen in Table **2**  SWI/SNF common mutations in cancerPBRM1PDACBCSNF5SCUDEMCUSTSESPDCsARID1AECRCCICDLCBRG1PDAPCRTBRD7
Genes (10): ARID1A, BRD7, GNPTAB, PBRM1, PC, POMT1, QPCT, SMARCA4, SMARCB1, STS
